Gene lists read by software from the paper's tables and supplementary files (Rummagene). Names were converted to human gene symbols, whatever the organism studied; row order is not kept.

Genes (14): OXGR1 ESRRG KDM5B SMAD4 TEX30 BCL2 GPNMB PBX2 EFNA1 SOX4 PHACTR3 PTGS2 GAPDH KIFC1
Column: 1755-8794-5-52.pdf-4-Gene; 1755-8794-5-52.nxml--Gene
Caption: Further, we selected 1**4**  Primers of genes in Real-time PCR assayGAPDHKIFC1SOX4PBX2ESRRGKDM5BPTGS2EFNA1BCL2SMAD4PHACTR3C13orf27PMEPAOXGR1GPNMB

Paper: PMC3533962
